Paper: PMC10166068
Source: Rummagene, which extracts columns of genes from supplementary tables. Genes are given as human symbols even where the study used another organism, and not in the table's order.

Column: Table_1.XLSX-Supplmental_Table3_Some_B-Cell-Unnamed_5; Table_1.XLSX-Supplmental_Table3_Some_B-Cell-Unnamed_17; Table_1.XLSX-Supplmental_Table3_Some_B-Cell-6mo_vs_t0
Caption: Click here for additional data file
Genes (53): ADAM28 AFF3 AP1S3 ARHGAP24 CD180 CD40 CDCA7L CDK14 CDKN1A CNN3 COBLL1 CXXC5 DENND5B FAM111B FCRL3 GABBR1 GNG7 GPR18 HLA-DQA1 HLA-DQB1 ICOSLG JAM3 JCHAIN LY9 NIBAN3 NPIPA1 NPIPA2 NPIPA7 NT5E NUAK2 PALM2AKAP2 PARM1 PARP15 PDE4B PRKCE RASGEF1B RASGRP3 RRAS2 RUBCNL SEL1L3 SETBP1 SIK1 SIPA1L3 SPRY1 STAP1 TAPT1 TCF4 TCL1A TENT5C TP53INP1 TPD52 TSPAN13 TXNDC5

Column: Table_1.XLSX-Supplmental_Table3_Some_B-Cell-Unnamed_41
Caption: Click here for additional data file
Genes (52): ADAM28 AFF3 AP1S3 ARHGAP24 CD180 CD40 CDCA7L CDK14 CDKN1A CNN3 COBLL1 CXXC5 DENND5B FAM111B FCRL3 GABBR1 GNG7 GPR18 HLA-DQA1 HLA-DQB1 ICOSLG JCHAIN LY9 NIBAN3 NPIPA1 NPIPA2 NPIPA7 NT5E NUAK2 PALM2AKAP2 PARM1 PARP15 PDE4B PRKCE RASGEF1B RASGRP3 RRAS2 RUBCNL SEL1L3 SETBP1 SIK1 SIPA1L3 SPRY1 STAP1 TAPT1 TCF4 TCL1A TENT5C TP53INP1 TPD52 TSPAN13 TXNDC5

Column: Table_1.XLSX-Supplmental_Table3_Some_B-Cell-Unnamed_53
Caption: Click here for additional data file
Genes (9): ADAM28 AFF3 CXXC5 GNG7 ICOSLG JAM3 SETBP1 TCF4 TPD52

Column: Table_1.XLSX-Supplemental_Table4_Non-B-cell-Unnamed_5; Table_1.XLSX-Supplemental_Table4_Non-B-cell-Unnamed_16; Table_1.XLSX-Supplemental_Table4_Non-B-cell-Unnamed_26; Table_1.XLSX-Supplemental_Table4_Non-B-cell-Unnamed_36
Caption: Click here for additional data file
Genes (384): AARS1 ABCG1 ACO1 ACSL4 ACTR2 ADIPOR2 ADNP2 AEN AFF4 AHSA1 AKAP8 ANP32A ANXA4 APAF1 ARFIP1 ARHGEF3 ARL4A ARPC5 ARPC5L ARRDC2 ASF1A ATF4 ATG14 ATP6V1A ATP6V1B2 B3GNT2 BCAS2 BCL2L11 BCLAF1 BHLHE40 CA2 CAB39 CALM2 CASP6 CASZ1 CAT CAVIN2 CBLL1 CCDC47 CCDC50 CCDC59 CCL2 CCNL1 CCNT1 CCR2 CD1D CD200R1 CD37 CD69 CD83 CD9 CDK16 CENATAC CFL2 CIITA CLCF1 CLEC4D CLEC4E CLP1 CMKLR1 COPB2 CORO1C CPA3 CPEB2 CPSF2 CSF1 CSRNP1 CTNNB1 CXCL5 DBF4 DCP1A DCPH1 DDIT3 DDX21 DIS3 DNTTIP1 DPY30 DPYD DTX4 DUSP10 DUSP5 DUSP8 DYNLL1 EAF1 ECHDC1 EDEM3 EHD4 EIF1AD EIF2AK3 ELK3 ELL2 ELOVL7 ELP3 EMP1 ENG EOMES EPB41L3 ERLIN1 ETF1 ETS1 ETV3 EZH2 F13A1 FAR1 FAR2 FCHSD2 FEM1C FGD4 FKBP5 FOSL1 FPGT FPR2 G0S2 GABPB1 GAS2L3 GASK1B GBP1 GBP4 GCA GIMAP4 GIMAP6 GIMAP7 GK GLRX GLS GLT8D1 GNA12 GNG11 GOLGA5 GPR171 GPR34 GTF2B GZF1 H3-3B H3-5 H3C1 HARBI1 HBEGF HCK HERPUD1 HES1 HIVEP1 HLTF HSBP1 ID1 IDH1 IDI1 IER5 IFI44L IFI6 IFIH1 IFIT2 IFIT3 IFNG IFRD1 IGF2R IKZF5 IL17RA IL6R ING3 INO80D IPCEF1 IPO8 IQGAP1 IRF2BP2 IRF8 ITGA2B ITGA6 ITGB3 ITK JAK2 JMY JOSD1 JUN JUNB JUND KAT7 KBTBD2 KBTBD8 KDM2A KLF11 KLHL15 KLHL28 KLRD1 KPNA2 LARP4B LENG8 LPAR6 LRRN3 LTBP1 LY6E M6PR MAP3K14 MAP3K8 MAPK1 MAPK14 MAPK1IP1L MAPK6 MAT2B MBP MDM4 MEF2D MEFV MEGF9 MERTK METAP1 MFAP3L MFSD1 MKKS MNDA MOB4 MOSPD2 MSH2 MSL2 MSR1 MSRB1 NAT10 NBR1 NCEH1 NCF2 NECAP1 NEK7 NLRP12 NOCT NPIPA3 NPIPA5 NPIPA7 NPIPA8 NR1D1 NR1D2 NR4A1 NR4A2 NR4A3 NUDCD1 NXF1 NXT1 OASL OSER1 P2RY10 P2RY13 PAK1 PAK2 PARP4 PARP6 PCMT1 PCTP PCYOX1 PHLDA1 PIGA PIM3 PIP4K2A PMAIP1 PNP POLR1F PPIF PPM1K PRDM4 PREPL PRKAR1A PRKAR2B PRKCI PRKDC PROS1 PTGER4 PTP4A1 QNG1 RAB10 RAB11FIP2 RALBP1 RBBP6 RBM38 RCBTB2 RCL1 REL RELB RGCC RGS1 RGS16 RHOH RLF RNF139 RNF8 RNMT RNPS1 RPAP3 RPS6KA1 RSBN1L RSRP1 RTN4 S1PR1 SAMD8 SBDS SEC23B SELL SEMA7A SERTAD1 SF1 SGMS2 SH2B3 SH3BGRL2 SIGLEC9 SIRAL1 SLC25A33 SLC25A36 SLC25A40 SLC2A1 SLC31A1 SLC35A1 SLC3A2 SLC40A1 SLC46A2 SLC7A5 SLFN5 SMAD3 SMAD7 SMIM30 SMN1 SNAI1 SNRPA1 SNX27 SORL1 SPARC SPART SPATA2 SPTLC2 SPTY2D1 SPX SRSF1 STAT1 STEAP4 SUPV3L1 TAGAP TAMALIN TBL1XR1 TENT4B TFPI TIPARP TLR5 TLR8 TMEM165 TMEM40 TMX1 TNFSF10 TNFSF4 TOE1 TRA2A TRAF4 TRAF6 TRAPPC11 TSNAX TWF1 TXNDC11 TXNDC15 U2AF1L4 USO1 USP18 USP30 USPL1 VAMP1 VAMP2 VAV1 VBP1 VCPKMT VEGFA VEPH1 VNN1 VPS35 VPS41 WEE1 WHAMM XRCC5 YJU2 ZBTB1 ZBTB10 ZBTB21 ZFAND2A ZFP36 ZNF14 ZNF317 ZNF331 ZNF394 ZNF639 ZNF92 ZSWIM6
